Source: Rummagene, which extracts columns of genes from supplementary tables. Genes are given as human symbols even where the study used another organism, and not in the table's order.

Genes (1398): A2M AAAS AACS AAMP AASS ABCB6 ABCB8 ABCC10 ABCC3 ABCC5 ABCD4 ABCF3 ABCG1 ABHD11 ABHD14B ABHD16A ABL2 ABTB1 ACAA1 ACAD10 ACAD11 ACAD8 ACAD9 ACBD4 ACCS ACP2 ACSM1 ACTB ACTR1B ADA ADAM33 ADAMTS1 ADAMTS10 ADAMTSL1 ADARB1 ADCY4 ADCY6 ADD1 ADGRL4 ADHFE1 ADM AEBP1 AEBP2 AFAP1L2 AFTPH AGER AKNA AKR1B1 AKR1C1 AKR1C2 ALAD ALDH1L1 ALDH3A1 ALDH3B1 ALKBH2 ALPK1 ALS2CL AMBRA1 AMDHD2 AMT AMZ2 ANAPC5 ANKHD1-EIF4EBP3 ANKRD13D ANKRD52 ANKRD54 ANKZF1 ANO9 ANXA4 AP1G2 AP5Z1 APBB1 APEH APEX1 APOL3 AQP3 ARAP1 ARAP3 ARF5 ARFGAP1 ARFGEF1 ARFIP2 ARHGAP26 ARHGAP27 ARHGAP33 ARHGAP4 ARHGAP45 ARHGAP9 ARHGEF16 ARHGEF40 ARID5A ARL2 ARL6IP4 ARMCX4 ARMCX6 ARPC3 ARRDC1 ARSA ASCC2 ASL ASTE1 ASXL1 ATAT1 ATF3 ATF4 ATG13 ATG16L1 ATG16L2 ATG4B ATP13A1 ATP13A2 ATP5F1D ATP5MC1 ATR ATRX ATXN2L ATXN7L2 AUP1 AXIN1 AZIN2 AZU1 B4GALNT3 B4GALNT4 B4GALT3 B9D1 BAP1 BAX BAZ2A BBS1 BCKDHA BCKDHB BCKDK BCL2L11 BCL3 BCS1L BDH2 BECN1 BHLHE40 BMAL1 BOC BRAT1 BRD1 BRD2 BRMS1 BRPF1 BTBD3 BTF3 BTN3A2 BTN3A3 C1QTNF6 C1orf174 C1orf35 C2CD2L C6orf136 CACNA2D2 CACNB3 CAD CALCOCO1 CAMK2B CANT1 CAPN2 CAPRIN2 CARD19 CARD8 CARD9 CARS1 CARS2 CASC3 CASP2 CASP4 CBLB CBS CC2D1B CCAR2 CCDC136 CCDC14 CCDC157 CCDC158 CCDC183 CCDC24 CCDC28B CCDC74A CCDC74B CCDC88B CCDC90B CCDC9B CCNK CCNL2 CCS CD164L2 CD247 CD36 CD3E CD46 CDC16 CDC23 CDC42SE1 CDCA7 CDIN1 CDIPT CDK10 CDK11A CDK16 CDK18 CDK2 CDK20 CEACAM19 CELF2 CELSR2 CELSR3 CENPT CEP170 CEP192 CEP350 CERS2 CERS4 CFAP119 CFAP157 CFAP298 CFAP410 CFAP69 CFAP70 CFB CFH CHCHD7 CHD2 CHD4 CHD6 CHKB CHORDC1 CHRD CHTOP CIAO1 CIZ1 CLEC16A CLEC7A CLIC3 CLK1 CLK4 CLMN CLPTM1L CLU CMYA5 CNNM3 CNOT3 COASY COG2 COG4 COL17A1 COL1A2 COL7A1 COL9A3 COMTD1 COP1 COPG1 COPS5 COPS6 COQ10A COQ6 COQ8A COX7A1 CPNE1 CPNE3 CPSF1 CPSF7 CPT1B CRACR2B CRBN CREB3L4 CREBZF CRELD1 CRIP1 CRIP2 CRTC2 CSF3 CSF3R CSRP1 CSTF2 CSTPP1 CTPS1 CTSF CTSG CTSW CUL9 CUTA CWC15 CXCL3 CYB5R1 CYP27B1 CYP4F11 CYP4F12 CYP4V2 CYTH2 DALRD3 DBNL DCAF11 DCAF13 DCTN1 DCTN2 DCTN3 DDAH2 DDIT3 DDR1 DDX11 DDX17 DDX18 DDX23 DDX24 DDX39B DDX41 DDX46 DDX47 DDX51 DDX55 DENND5A DENND6B DERL3 DFFB DGAT1 DGCR2 DGCR8 DGKA DGKZ DHRS1 DHRS13 DHRS2 DHRS4L2 DHX57 DLG1 DMKN DMTN DNAH1 DNAH10 DNAJB12 DNAJB2 DNAJC11 DNAJC2 DNAJC4 DNASE1L3 DNHD1 DOCK8 DPAGT1 DPF2 DPH7 DPP3 DPP7 DRC3 DRG2 DTX3 DUSP28 DVL1 DVL3 DXO DYNC1LI1 DYNLL1 DZIP3 ECHDC2 ECI2 EEF1A1 EEIG1 EFCAB7 EFEMP2 EFHC1 EFNA1 EGFL8 EHMT2 EIF1 EIF2B4 EIF2B5 EIF3B EIF3D EIF3M EIF4A2 EIF4G1 EIF6 ELAC2 ELF3 ELMO2 ELMOD3 ELP5 EMD EML3 ENDOV ENO2 ENPP2 EOGT EPB41L2 EPC1 EPHB6 EPN3 EPS8L1 EPS8L2 EPSTI1 ERBB3 ERCC3 ERI1 ERICH1 ESYT1 EWSR1 EXOC3 EXOC7 EXOSC2 EXOSC8 EXOSC9 F12 FAABTP FAAH FADS3 FAH FAHD2A FAHD2B FAM107A FAM135A FAM241B FAM50A FANK1 FASTK FBXL6 FBXO7 FBXO9 FBXW5 FCGR2B FCHSD1 FCSK FES FGD2 FGFR1 FHIP2B FIBP FKBP2 FLAD1 FLII FLNA FLOT1 FLT4 FMO1 FN1 FNBP1L FOXP3 FTH1 FTSJ1 FXR1 FXYD3 FYCO1 GAA GABARAPL1 GAK GALE GALT GAPDH GAREM2 GBA1 GBA2 GBGT1 GBP1 GCA GDPD3 GFUS GGT1 GIGYF1 GIT1 GLG1 GLYCTK GMPPA GMPR2 GNB2 GNG5 GNL3 GNPTG GOLGA2 GORASP1 GPAA1 GPAT2 GPATCH2L GPATCH4 GPC1 GRB7 GRINA GRIP2 GRK2 GSAP GSDMD GSS GSTK1 GSTZ1 GTF2H2 GTF2H4 GTPBP2 GTPBP3 GTPBP4 GUCY1A1 GUK1 H2AZ1 HAAO HACL2 HAGHL HAT1 HAUS7 HAX1 HCFC1R1 HDAC10 HDAC3 HDAC6 HDAC7 HDLBP HECTD3 HELZ2 HEMK1 HERPUD2 HEXD HFE HID1 HIP1R HK1 HLA-A HLA-C HLA-DMA HLA-DOB HLA-F HMBS HMG20B HMGN1 HMGN2 HNRNPC HNRNPH1 HNRNPH3 HNRNPM HPN HPS4 HRAS HS2ST1 HSF1 HSF4 HSH2D HSPA9 HSPG2 HTRA2 HTT HYI IBTK ICAM4 ICOSLG IDH3A IDH3B IDH3G IFFO1 IFRD2 IFT122 IFT172 IFT27 IFT43 IFT80 IGSF9 IL11RA IL17RB IL17RC IL32 ILF2 ILK ILKAP IMP4 IMPDH2 ING4 INPP5J INTS11 INTS3 INTS6 INTS6L INTS8 INVS IPO4 IRAG2 IRF7 IRF9 ISCU ITGA10 ITGA3 ITGA5 ITGA7 ITK ITPRID2 IZUMO4 JAML JMJD7-PLA2G4B JTB JUP KANK1 KANSL2 KAT6B KAZN KCNC4 KDM2B KDM3A KDM3B KDM5C KIAA1217 KIAA1671 KIF12 KIZ KLC2 KLF4 KLF6 KLF8 KLHDC2 KLHL21 KLHL35 KLK5 KLRD1 KLRK1 KMT2C KMT2D KMT5C KRI1 KRIT1 KRT15 KRT17 KRT18 KRT5 KRT6A KRT8 KRT80 KTN1 L3MBTL2 LAMA4 LAMB2 LARGE2 LARP1B LCN2 LDLRAP1 LEMD2 LEMD3 LGI4 LILRB5 LIME1 LIMS2 LLGL1 LMF2 LMLN LMNA LMNTD2 LRCH4 LRRC41 LRRC51 LST1 LTA4H LTC4S LUC7L LY6K LYPLA2 LZTFL1 LZTR1 MACF1 MAEA MAF1 MAGED1 MAGED2 MAGOHB MAMDC4 MAN2A2 MAN2B1 MANBA MANSC1 MAP1LC3A MAP2K2 MAP3K1 MAP3K12 MAP3K6 MAP3K7 MAP4K2 MAP7D1 MAPKBP1 MARCHF6 MARF1 MARK4 MARS1 MAT2A MATR3 MBTD1 MCAM MCM3AP MCM7 MCM9 MCOLN1 MCRIP1 MCRS1 MDGA1 MDK MDP1 MECR MED13L MED23 MEN1 METTL17 METTL25B METTL2B MFF MFN1 MFSD2A MIB2 MICAL1 MICALL2 MICU2 MIIP MITD1 MKRN1 MLXIP MLXIPL MMS19 MMS22L MOB2 MOK MORF4L1 MOSPD3 MOV10 MPDZ MRPL28 MRPL52 MRPL55 MRPS22 MST1 MSTO1 MT1E MTA1 MTA2 MTCH1 MTG1 MTMR11 MTUS1 MTX1 MUS81 MUTYH MXRA8 MYD88 MYL6 MYL6B MYO1G MYO7A NAA10 NAA25 NAA40 NAALAD2 NACA NADSYN1 NAGA NAGK NAPRT NBEAL2 NCAPH2 NCF4 NCKAP5L NCKIPSD NCOR2 NDRG2 NDUFA10 NDUFAF7 NDUFB10 NDUFS2 NDUFS3 NDUFS7 NDUFV1 NECAB3 NECAP1 NEK9 NELFCD NELFE NELL2 NFATC4 NFKBIA NFKBIB NFKBIZ NGDN NICN1 NID2 NISCH NIT1 NIT2 NKIRAS2 NKTR NLK NLRC5 NME4 NMRK1 NMT2 NOC3L NONO NOP16 NOP2 NOTCH4 NPAS2 NPEPPS NPHP1 NPHP3 NPHP4 NPR2 NPRL2 NR1H3 NR2C1 NR2C2 NRBP2 NSD1 NSUN5 NT5C3B NTRK1 NUCB1 NUCLEOLIN NUDT22 NUDT8 NUMA1 NUP35 NUP54 NUP85 NXF1 OBSL1 OCIAD2 OGFOD2 OGT OLFML3 OPLAH ORC2 ORMDL1 OS9 OTUB1 OTUD5 OVGP1 OXA1L OXSM P2RX4 P3H1 P4HTM PA2G4 PABPC1 PABPC4 PACS2 PADI2 PAN2 PAPOLG PAQR6 PARP1 PAXX PCBP4 PCCB PCDHA13 PCID2 PCIF1 PCNX2 PCSK7 PCYT1A PDCD6 PDE1B PDE4DIP PDHB PDLIM4 PDZD11 PEX1 PFDN5 PFKL PFKM PGAP1 PGAP2 PGGHG PHB2 PHF1 PHF20L1 PHF6 PHF7 PHF8 PHIP PHLDB1 PHRF1 PHYHD1 PI4KA PIAS3 PICK1 PIDD1 PIEZO1 PIGO PIGQ PIK3CD PILRB PINK1 PIP4P1 PISD PITPNM1 PITRM1 PKD1 PLAGL1 PLCD1 PLCD4 PLEKHA1 PLEKHG3 PLEKHG5 PLEKHH2 PLK2 PLK3 PLSCR1 PLXNB1 PLXNB3 PML PMM1 PNISR PNPLA2 PNPLA7 PNPT1 PODXL POFUT2 POGZ POLM POLR1C POLR2G POLR3C POLR3GL POMGNT1 POMT1 POMT2 POP5 PORCN PPFIBP2 PPIE PPIL2 PPM1M PPME1 PPOX PPP1R16A PPP1R35 PPP2R2A PQBP1 PREB PREX1 PRG2 PRKAG1 PRKD2 PRMT2 PRMT5 PRODH PRP4K PRPF31 PRPF39 PRPF40B PRRC2A PRRG2 PRX PSD4 PSMA1 PSMB4 PSMB8 PSMB9 PSMD11 PSMD13 PSMD2 PSMD4 PSME2 PSRC1 PTCD3 PTGES2 PTGR2 PTGS2 PTK7 PTMA PTPN18 PTPN21 PTPN6 PTPRN PWP2 QARS1 QKI QTRT1 RAB11FIP1 RAB24 RAB34 RAB3IP RABGGTA RABGGTB RABL6 RACK1 RAD52 RAD54L2 RAD9A RAI2 RALGDS RAN RANGRF RAP1GAP RAPGEF3 RASGRP2 RASL10A RASSF4 RASSF7 RBCK1 RBM25 RBM3 RBM33 RBM39 RBM45 RBM5 RBM6 RCCD1 RCHY1 REC8 RELA RELB RELL2 RELT REPS1 RETREG2 REV1 RGL2 RGP1 RGS1 RGS11 RGS2 RGS4 RHBDF1 RHBDF2 RHPN1 RIOK1 RMND5B RMP64 RNF123 RNF181 RNF207 RNF213 RNF214 RNF215 RNF44 RNH1 RNPEPL1 ROBO3 RPGR RPL10 RPL10A RPL12 RPL13 RPL13A RPL18 RPL23 RPL28 RPL3 RPL7A RPL8 RPL9 RPLP0 RPLP1 RPP21 RPP30 RPS18 RPS2 RPS20 RPS21 RPS27 RPS28 RPS3 RPS4X RPS6KB1 RPS6KB2 RPS6KC1 RPS9 RREB1 RRP12 RRP8 RSRC2 RSRP1 RUFY1 RUSC1 RWDD2B S100A13 SAMD4A SART1 SBF1 SCARB1 SCNN1D SCRN2 SDC3 SDK1 SEC14L2 SEC24C SELENBP1 SELENOS SEMA3B SEPTIN3 SEPTIN4 SEPTIN5 SEPTIN7 SETD4 SETD5 SETD6 SETDB1 SETMAR SF1 SF3B1 SFI1 SFT2D1 SGK1 SGSM3 SH2D3A SH3BP2 SH3TC1 SHE SHISA5 SHMT2 SHROOM4 SIDT2 SKIC2 SKIL SLAIN2 SLC12A9 SLC17A9 SLC20A1 SLC22A5 SLC25A14 SLC25A3 SLC25A37 SLC26A6 SLC29A1 SLC2A3 SLC33A2 SLC35B1 SLC35C1 SLC35H1 SLC37A4 SLC39A9 SLC41A3 SLC5A6 SLC6A9 SLC75A1 SLC7A6 SLX4 SMARCC2 SMARCD3 SMARCE1 SMOX SMPD4 SMTN SMYD2 SNRPA1 SNRPE SNX15 SNX16 SNX17 SOCS2 SORBS3 SP140L SPAG4 SPAG8 SPATA20 SPATA7 SPEF2 SPEG SPNS1 SPTAN1 SRA1 SREBF1 SREK1 SRP14 SRRM1 SRSF5 SRSF7 SSB SSH3 SSR2 SSRP1 ST3GAL1 STARD3 STARD3NL STAT2 STAT5B STAT6 STEAP2 STING1 STK16 STK40 STX10 STX18 STX4 SULF2 SULT1A2 SUN1 SUN2 SUOX SUPT7L SYNE1 SYNE4 SYNM SYT8 SYTL1 SYVN1 SZT2 TAB3 TAF1C TAF1D TAF6 TAFAZZIN TAMM41 TANC1 TAP1 TBC1D10A TBC1D20 TBC1D25 TBK1 TCAIM TCEA2 TCEAL2 TCEAL4 TCF3 TCF7 TCIRG1 TCOF1 TDG TELO2 TFAP2A TGFBI TGOLN2 THADA THAP7 THBS1 THBS3 THUMPD1 TIAL1 TIMM10B TINAGL1 TINF2 TJAP1 TKFC TLE2 TLN2 TM4SF1 TM7SF2 TMEM107 TMEM116 TMEM120A TMEM138 TMEM150A TMEM175 TMEM184A TMEM205 TMEM218 TMEM222 TMEM234 TMEM25 TMEM33 TMEM41B TMEM79 TMEM80 TMEM91 TMUB2 TMX2 TNFRSF10B TNFRSF14 TNFRSF25 TNFRSF4 TNNT2 TNRC6A TNS1 TNS2 TOGARAM2 TOMM40 TONSL TOP3B TPCN1 TPM1 TPM2 TPM3 TPP1 TPRN TPT1 TRA2A TRABD TRAF4 TRAPPC13 TRAPPC4 TRAPPC6B TREX1 TRIM22 TRIM27 TRIM33 TRIM45 TRIM69 TRMT112 TRMT13 TRMU TRNAU1AP TRO TROAP TRPT1 TRPV6 TSEN2 TSLIG2 TSPAN1 TSPAN17 TSPAN31 TSPAN4 TSSC4 TSTD1 TTC14 TTC19 TTC21A TTC23 TTC31 TTC8 TTLL3 TUBA4A TUBGCP6 TYMP U2AF1 UAP1L1 UBC UBE2D3 UBE2Q1 UBE2V1 UBR5 UBXN1 UBXN11 UBXN4 UCKL1 UGP2 UNC119 UNC45A UNC93B1 UQCRC1 UQCRQ UROD USP11 USP16 USP20 USP34 USP39 USP42 VARS2 VILL VIM VPS13B VPS13D VPS16 VPS28 VPS51 VPS52 WAC WBP1 WDFY4 WDR11 WDR19 WDR45 WDR46 WDR55 WDR6 WDR70 WDR73 WDR74 WDR81 WDR83 WDR90 WDTC1 WHR1 WRAP53 WRAP73 XPNPEP1 XPOT YBX3 YDJC YIF1A YIPF3 YPEL4 ZBED11 ZBTB17 ZBTB21 ZBTB35 ZC3H14 ZCCHC8 ZDHHC13 ZDHHC4 ZFC3H1 ZFPL1 ZFYVE19 ZFYVE26 ZGPAT ZKSCAN3 ZMYM2 ZMYM5 ZNF10 ZNF181 ZNF232 ZNF3 ZNF419 ZNF438 ZNF446 ZNF577 ZNF655 ZNF662 ZNF691 ZNF692 ZNF7 ZNF711 ZNF76 ZSCAN25 ZSWIM7 ZSWIM8 ZWINT ZYX ZZZ3
Column: srep01689-s2.xls-S34d_RI_MATS-GeneID; srep01689-s2.xls-S34d_RI_MATS-geneSymbol; srep01689-s2.xls-S37d-3_Exclusion_in_Normal-GeneID; srep01689-s2.xls-S37d-3_Exclusion_in_Normal-geneSymbol
Caption: Supplementary InformationSupplementary Files

Genes (1837): AASS ABCA5 ABCB9 ABCE1 ABHD11 ABHD14B ABHD17A ABI1 ABL2 ABRAXAS2 ABTB1 ACAD10 ACAP2 ACAP3 ACIN1 ACOT9 ACOX1 ACSF2 ACSL3 ACTG2 ACTN4 ACTR2 ACVR1B ADAM15 ADAM9 ADAMTS9 ADCY4 ADGRF5 ADGRG1 ADNP ADRM1 AEBP1 AFAP1 AFDN AFG2B AFG3L2 AFMID AFTPH AGAP1 AGAP3 AGTR1 AHCTF1 AHCYL1 AHI1 AHSA1 AK2 AKAP1 AKR1A1 AKT1 ALDH7A1 ALG11 ALKBH3 ALS2 AMD1 AMFR AMIGO2 AMMECR1L AMPD2 ANK1 ANK2 ANK3 ANKAR ANKHD1 ANKLE2 ANKMY1 ANKRD10 ANKRD11 ANKRD12 ANKRD13A ANKRD17 ANKRD33B ANKRD46 ANP32B ANXA11 ANXA2 ANXA5 ANXA6 AOPEP AP1G1 AP2S1 AP3D1 AP3M1 AP3S2 AP4B1 AP5M1 APAF1 APCDD1L API5 APLP2 APOL1 APOL3 APP APTX ARCN1 AREL1 ARF3 ARF4 ARFGAP1 ARHGEF10L ARHGEF11 ARHGEF12 ARHGEF3 ARHGEF7 ARHGEF9 ARID1B ARID4A ARID4B ARID5A ARIH1 ARIH2 ARL13B ARL4A ARL5A ARMC10 ARMH1 ARPC2 ARPC4 ARRDC3 ARVCF ASAP1 ASCC1 ASH1L ASL ASNS ASPH ASPSCR1 ASXL1 ATAD2 ATAD3B ATF2 ATF3 ATF7IP ATG12 ATG16L2 ATG9A ATP13A3 ATP1A2 ATP2B1 ATP2C1 ATP5MF ATP5MK ATP5PB ATP6V0A1 ATP6V0B ATP9A ATPAF2 ATR ATXN2 ATXN2L AXIN2 AXL AZI2 AZIN1 B9D1 BACC1 BAG6 BANF1 BAZ1A BAZ2B BBC3 BBOF1 BBX BCAR1 BCAS4 BCAT2 BCL11A BCL2L11 BCL2L12 BCL2L13 BCLAF1 BCOR BCS1L BDH2 BEX4 BFAR BID BIRC3 BKGD BLTP1 BLTP2 BMP1 BOLA3 BPHL BPTF BRD10 BRD8 BRD9 BRI3 BROX BTBD10 BTN2A1 BTRC BUD23 C14orf132 C14orf93 C16orf46 C19orf12 C1orf52 C6orf136 C6orf141 C8orf58 CA5B CACNB3 CALCRL CALU CAMK1 CAMK2D CAMLG CANX CAP2 CAPN5 CAPN7 CAPRIN2 CARD19 CARD8 CARMIL1 CARS2 CAST CBLB CBX4 CBY1 CC2D2A CCDC14 CCDC186 CCDC50 CCDC57 CCDC66 CCDC82 CCDC88C CCDC91 CCDC92 CCM2 CCNB1IP1 CCND3 CCNL1 CCNL2 CCNT2 CCT2 CD44 CD46 CD47 CD55 CD59 CD63 CD74 CD81 CD82 CD99L2 CDC14A CDC42 CDC42BPA CDC42BPB CDC42EP1 CDC42SE2 CDCA7 CDH1 CDH11 CDH23 CDK10 CDK16 CDK2 CDK5RAP1 CDS1 CDYL CEBPZOS CENATAC CENPC CENPK CENPV CEP120 CEP164 CEP170 CEP43 CEP83 CERS4 CERS5 CFAP298 CFAP69 CGREF1 CHCHD7 CHD2 CHD6 CHEK2 CHKA CHKB CHMP2B CHMP3 CHMP5 CHPF2 CHPT1 CHRAC1 CHSY1 CHTF18 CHTF8 CHTOP CHURC1 CHURC1-FNTB CIBAR1 CIC CIDEB CIMAP1B CISH CKLF CKMT2 CLASP1 CLDN15 CLEC16A CLIC1 CLK4 CLMN CLPX CLSTN1 CLTB CMTM7 CNN2 CNOT2 CNOT9 COA1 COASY COBLL1 COG2 COG4 COL1A1 COL1A2 COL3A1 COL6A3 COL9A2 COMT COPA COPE COPS3 COX17 COX20 CPEB2 CPEB4 CPNE1 CPSF4 CPSF6 CPSF7 CPZ CRAMP1 CREBBP CREBZF CRELD1 CREM CRIM1 CRIP2 CRTAP CRYZ CSAD CSNK1A1 CSNK1D CSNK2A1 CSRP1 CTBP1 CTBP2 CTBS CTDNEP1 CTDSP2 CTDSPL2 CTNNA1 CTNND1 CTTN CUL1 CXXC5 CYBC1 CYLD CYP4F12 CYRIB CYYR1 D2HGDH DAG1 DAP3 DAZAP1 DBR1 DCAF10 DCAF6 DCAF8 DCN DCTD DCUN1D4 DCUN1D5 DDAH2 DDR1 DDX11 DDX23 DDX27 DDX39B DDX3X DDX42 DDX46 DDX6 DECR2 DEDD2 DENND2B DENND4A DENND4C DENND5A DESI2 DGKH DGLUCY DGUOK DHDH DHRS4L2 DHRS7B DHX34 DIAPH1 DICER1 DIS3 DIS3L2 DLG3 DLST DMTF1 DNAAF2 DNAJA1 DNAJB6 DNAJC17 DNM1L DOCK8 DOP1A DPM1 DRAM2 DROSHA DST DTWD1 DTYMK DYRK1A E2F6 EBAG9 EBPL ECHDC1 ECHDC2 EDEM1 EDN2 EDRF1 EEA1 EED EEF1A1 EEF1AKMT2 EEF1D EEIG1 EFCAB14 EFEMP1 EFHD2 EFNA1 EFS EGLN1 EGLN3 EHBP1 EHBP1L1 EHF EHMT1 EIF1 EIF2B5 EIF2S3 EIF3E EIF3H EIF3I EIF3K EIF3M EIF4A1 EIF4A2 EIF4E2 EIF4G1 EIF4G2 EIF5 EIF6 ELF2 ELK3 ELL2 ELMOD3 ELN ELP2 EMP1 EMP3 ENAH ENO1 ENTPD1 ENTPD6 EPB41L1 EPB41L2 EPB41L3 EPC1 EPHA2 EPHB1 EPN2 EPS8L1 EPS8L2 ERBB4 ERBIN ERCC1 ERCC8 ERF ERP29 ESAM ESR1 ESRP1 ESYT1 ETFA ETNK2 ETS2 ETV3 ETV6 EVA1C EVC EWSR1 EXD2 EXOC3 EXOC7 EXOSC3 EYA3 F3 FAAP20 FAM107B FAM110B FAM114A2 FAM120AOS FAM124B FAM131A FAM13B FAM193A FAM193B FAM204A FAM221A FAM228B FAM32A FAM3B FAM47E FAM53B FAM76B FANCM FANK1 FAP FASTKD4 FAT1 FBLN5 FBRS FBXL19 FBXL3 FBXO3 FBXO33 FBXO38 FBXO44 FBXW11 FCGRT FDFT1 FEZ2 FGF13 FGFR1 FGFR1OP2 FGGY FILIP1L FIP1L1 FKBP1A FLAD1 FLNA FLNB FLOT2 FLYWCH1 FMNL2 FMNL3 FN1 FNBP1L FNBP4 FNDC3A FNDC3B FOXN2 FRMD8 FRS2 FURIN FUT6 FXR1 FYB1 FZD6 G3BP1 G3BP2 GABARAPL1 GABPB2 GALE GALK2 GAPVD1 GATA2 GATAD2A GBA2 GCOM1 GCSAM GFM2 GGA1 GGCX GGT1 GGT7 GID8 GIMAP4 GIPC1 GIT2 GK5 GLCCI1 GLIS2 GLMP GLS GLT8D1 GLUL GNAI2 GNAS GNL2 GNPTAB GOLGA4 GOLGB1 GPALPP1 GPBP1 GPBP1L1 GPR157 GPS1 GPX2 GRAMD1A GRB10 GRIA3 GSE1 GSKIP GSTZ1 GTPBP1 GTPBP10 GUCD1 GUK1 GYPC HADH HAGH HAPLN3 HARS2 HBS1L HCFC2 HDAC1 HDAC5 HDHD3 HDLBP HEBP2 HECTD1 HELZ HES4 HIKESHI HIPK1 HIPK3 HIRIP3 HIVEP1 HIVEP2 HLA-B HLA-DMA HLA-DQB1 HLA-F HM13 HMCN1 HMGCS1 HMGN1 HNMT HNRNPA1 HNRNPA2B1 HNRNPA3 HNRNPAB HNRNPC HNRNPD HNRNPH1 HNRNPK HNRNPM HNRNPUL2 HP1BP3 HPS4 HSD17B14 HSF4 HSP90AA1 HSP90AB1 HSPD1 HSPH1 HUS1 HUWE1 HYAL2 HYI ICA1 ICA1L IDE IDS IFI16 IFI44 IFI44L IFITM2 IFRD2 IFT122 IFT20 IGSF3 IGSF8 IL16 IL18BP IL1RN IL4R ILF2 ILF3 IMMP1L IMPDH1 INF2 INPP1 INPP4B INTS15 INTS3 IP6K2 IRF1 IRF6 IRF7 IRF9 ISOC2 IST1 ISYNA1 ITCH ITGB6 ITPR1 ITPRID2 JAG1 JKAMP JOSD2 JPT2 KANSL2 KANSL3 KATNA1 KCNC4 KCNMA1 KCTD20 KCTD21 KDM1A KDM3B KDM4C KDM6A KHDRBS3 KIAA0040 KIAA0319L KIAA1191 KIAA1217 KIAA1328 KIF12 KIF13A KIF16B KIF23 KIF2A KIFC1 KIN KLC1 KLF7 KLHDC10 KLHL24 KLHL5 KMT2E KMT5A KMT5B KRIT1 KRT15 KRT7 KRTCAP2 KTN1 LAMA5 LAMP2 LAMTOR3 LARP1 LARP4 LATS2 LCORL LDAF1 LDB2 LDHA LDLRAD4 LEF1 LENG8 LETMD1 LGALS1 LGALS3 LGALS8 LGMN LIMK2 LMO7 LONRF3 LPIN2 LRIF1 LRIG2 LRPPRC LRR1 LRRC39 LRRC51 LRRC75B LRRC8E LRRFIP1 LSM12 LSM14A LSM14B LTA4H LTBP4 LTBR LUC7L LUC7L2 LUC7L3 LY9 LYPD3 LYRM1 LZTS2 LZTS3 MACF1 MACROH2A1 MAEA MAK MAN1B1 MAOB MAP2 MAP2K3 MAP3K8 MAP4 MAP4K3 MAP4K4 MAP7D1 MAPK1IP1L MAPK9 MAPKAP1 MAPT MARCHF2 MARCHF7 MARF1 MARK2 MARVELD2 MASP1 MATR3 MB MBIP MBNL1 MBNL2 MBTD1 MCAT MCCC1 MCCC2 MCFD2 MCL1 MDC1 MDH1 MECP2 MED15 MED4 MED6 MEF2D MEIS2 METTL13 METTL14 METTL21A METTL2B MFF MFGE8 MFN1 MFSD12 MIA2 MIA3 MICA MICB MICOS10 MIEF1 MINDY3 MIOS MKRN1 MLEC MLPH MMP24OS MMS19 MOB4 MOCS1 MOGS MORF4L1 MORF4L2 MOSMO MPHOSPH8 MPPE1 MPRIP MPV17 MPZL1 MRM2 MRPL22 MRPL33 MRPL48 MRPL49 MRPL55 MRPS27 MRRF MS4A4A MSANTD3 MSL1 MTA1 MTCH1 MTCL1 MTDH MTERF3 MTERF4 MTFR1L MTHFD1L MTHFD2 MTMR10 MTMR12 MTMR14 MTMR2 MTMR3 MTNAP1 MTOR MTRF1 MTRFR MTUS1 MUC1 MUC20 MUTYH MX1 MX2 MXD4 MYB MYCBP2 MYEF2 MYL6 MYLIP MYO18A MZT2A N4BP1 N4BP2L2 NAB1 NAB2 NABP1 NACA NADK NADSYN1 NAGK NAMPT NAP1L1 NAP1L4 NASP NAT1 NAV2 NCK1 NCK2 NCOR2 NDRG1 NDRG2 NDST1 NDUFAF6 NDUFB2 NDUFS2 NDUFV1 NDUFV3 NECTIN4 NEDD8 NEK6 NELFA NELFB NENF NEU3 NF1 NFAT5 NFIB NFIC NFKBIE NFKBIZ NGLY1 NHERF1 NHP2 NHSL3 NIN NIPA2 NISCH NKTR NME2 NME4 NMRK1 NOAZFP NOD2 NOP16 NOP56 NOSTRIN NOTCH3 NPHP4 NPIPA9 NPIPB5 NPLOC4 NPM1 NPTN NQO2 NR1H3 NR2C2AP NR4A1 NRDC NRIP1 NRM NRP1 NSD2 NSFL1C NSMCE4A NSMF NSUN2 NSUN4 NT5C2 NTRK2 NUB1 NUBP2 NUCB2 NUMA1 NUMB NUP35 NUP50 NUP62 NUP98 NXPE3 OBSL1 OCIAD1 OCRL ODF2 OGFOD2 OGFRL1 OGT OLFML3 OPA1 ORC3 ORC4 OSBPL9 OSGEP OSR2 PABPC4 PACRGL PACSIN3 PAICS PALM2AKAP2 PAM PAN3 PAPOLA PARD3 PARP11 PARP6 PARPBP PARVA PASK PBRM1 PBX1 PBX2 PBX3 PCBP2 PCBP4 PCED1B PCM1 PCNP PCNX1 PCNX4 PDCD4 PDCD6 PDE8B PDHA1 PDIA3 PDP1 PDPR PEA15 PER3 PEX11A PEX19 PEX26 PEX5 PFDN2 PFDN5 PFKFB3 PGAP2 PGBD2 PGM3 PHC1 PHF11 PHF14 PHF20 PHF21A PHF3 PHF8 PHGDH PHLDB1 PHOSPHO2 PHYKPL PI4KB PICALM PIEZO1 PIGN PIK3C2A PILRB PIN4 PIP5K1B PISD PITHD1 PITPNB PITPNC1 PITRM1 PKM PKP4 PLAGL1 PLAT PLCL1 PLD3 PLEKHA1 PLEKHA5 PLEKHA6 PLEKHB2 PLEKHG4B PLEKHM2 PLEKHS1 PLPP1 PMEPA1 PML PMM1 PMP22 PNISR PNPLA2 PNPLA8 POC1A POFUT2 POGK POGZ POLG POLR2D POLR2H POLR3H POSTN POU2F1 PPARD PPFIA1 PPFIBP1 PPHLN1 PPM1A PPM1K PPP1CA PPP1R13B PPP1R2 PPP1R21 PPP1R3E PPP1R7 PPP2R2A PPP2R5A PPP2R5D PPP3CB PPP3R1 PPP4C PPP6C PPT2 PPWD1 PRCC PRDM2 PREB PRELID3B PREPL PRKAA1 PRKCI PRKCZ PRKRA PRKRIP1 PRPF3 PRPF39 PRPF40A PRPSAP2 PRRC2C PRRX1 PRSS16 PRSS8 PSMA1 PSMA2 PSMA4 PSMA6 PSMB9 PSME4 PSMG4 PSPH PTBP1 PTBP2 PTBP3 PTEN PTGES3 PTK2 PTMA PTP4A2 PTPN12 PTPN2 PTPN21 PTPRC PTPRF PTRH2 PUM2 PUS1 PWWP2A PWWP3A PXN PYCR1 PYM1 PYROXD2 QDPR QKI QTRT2 R3HDM4 RAB11FIP1 RAB1A RAB30 RAB34 RAB35 RAB40B RAB5A RAB5IF RAB8A RABGAP1L RABGGTB RAC1 RAD1 RAD23B RAI2 RALGAPB RALGDS RAN RANBP3 RANGAP1 RAP1B RAPGEF1 RAPGEF2 RAPGEF5 RARG RASA1 RBBP5 RBBP6 RBBP8 RBCK1 RBIS RBKS RBM12 RBM12B RBM15 RBM23 RBM25 RBM3 RBM38 RBM39 RBM47 RBM5 RBM6 RBMX RBPMS RBSN RC3H2 RCAN1 RCC2 RCOR3 RDH13 REL RELA REPIN1 REPS1 RERE REXO2 RFC1 RFC5 RFFL RFX5 RGL2 RGS12 RGS2 RHBDD1 RHOC RHOH RHOQ RHOT2 RHOU RIC8B RIF1 RILPL2 RIOK3 RIPK2 RITA1 RMP64 RNASEH2B RNF10 RNF114 RNF135 RNF14 RNF146 RNF167 RNF181 RNF185 RNF24 RNF38 RNF43 RNF7 RNF8 RNH1 RNPS1 RO60 RPE RPL10 RPL15 RPL22 RPL23 RPL29 RPL3 RPL37 RPL5 RPL7L1 RPLP0 RPN2 RPRD2 RPS2 RPS24 RPS25 RPS3 RPS3A RPS6KB1 RPS6KB2 RPS6KL1 RRBP1 RREB1 RSRC1 RSRC2 RSRP1 RTN4 RWDD3 RXRB S100A13 SAP30 SAP30BP SAR1A SARAF SAT1 SCAF11 SCAF8 SCAMP5 SCAPER SCMH1 SCML1 SCP2 SCRG1 SCRIB SCUBE2 SDCBP SDHC SDR39U1 SEC11A SEC14L2 SEC16A SEC24B SEC24C SEC24D SEC31A SEC61A1 SELE SELENBP1 SELENOF SELENOI SELENOT SEMA3E SEMA4B SEMA4C SENP5 SENP7 SEPTIN11 SEPTIN2 SEPTIN6 SEPTIN7 SERBP1 SERF2 SERGEF SERPINA1 SERPINB1 SERPINB6 SERPING1 SESN2 SESTD1 SETD2 SETD5 SETD9 SETDB2 SETMAR SETX SF1 SF3B3 SFSWAP SGCD SGCE SH3BP5 SH3PXD2A SH3TC1 SH3YL1 SHF SHISA5 SHOC2 SIK1 SIK3 SIL1 SIPA1L1 SIRT2 SIX5 SKA2 SLAIN2 SLAMF7 SLC15A4 SLC20A2 SLC22A17 SLC25A14 SLC25A16 SLC25A29 SLC25A32 SLC25A36 SLC25A40 SLC26A11 SLC2A11 SLC2A4RG SLC33A1 SLC35E2B SLC35F2 SLC35F5 SLC37A4 SLC38A1 SLC3A2 SLC41A2 SLC4A7 SLC50A1 SLC66A2 SLC7A2 SLC8B1 SLFN11 SLFN12L SLMAP SMAD1 SMAD5 SMARCE1 SMC4 SMG7 SMN2 SMPD4 SMTN SMU1 SNAPIN SNRK SNRNP70 SNW1 SNX5 SNX9 SOD1 SORBS1 SORBS2 SP140L SP3 SPAG16 SPATA13 SPATA7 SPATS2L SPIN1 SPP1 SPRING1 SPRY1 SPTAN1 SQSTM1 SRCAP SRD5A1 SREBF1 SREBF2 SREK1 SREK1IP1 SRGAP3 SRP68 SRPRA SRPRB SRRM1 SRSF11 SRSF2 SRSF4 SRSF7 SS18 SS18L1 SSB ST13 ST14 ST3GAL1 ST3GAL3 STAMBP STAT6 STAU2 STEAP3 STIM2 STING1 STK16 STK40 STOML2 STRN3 STRN4 STX3 STX4 STXBP5 SUB1 SUCO SUGT1 SULF1 SUN1 SUZ12 SYNCRIP SYNGR2 SYT7 SYTL2 SZRD1 TACC1 TAF11 TAF1D TAGLN2 TANC1 TANC2 TANK TAOK3 TAPBP TAPT1 TARBP2 TASOR2 TASP1 TAT TBC1D14 TBC1D2B TBC1D5 TBC1D8 TBPL1 TBX2 TBX3 TCEA3 TCEAL4 TCEAL8 TCEAL9 TCERG1 TCF12 TCF20 TCF7L2 TCP1 TDP1 TEAD1 TENT2 TEP1 TERF2 TES TESC TET2 TEX30 TFIP11 TFPI TGIF2-RAB5IF TGS1 THAP3 THAP6 THNSL2 THOC2 THTPA THUMPD2 TIA1 TIAL1 TIMCC TIMM17B TIMM8B TIMP1 TINAGL1 TINF2 TJAP1 TJP1 TJP2 TLCD5 TLE3 TM2D1 TM2D3 TM9SF3 TMCO6 TMEM106B TMEM106C TMEM116 TMEM119 TMEM120B TMEM126B TMEM139 TMEM141 TMEM150A TMEM168 TMEM175 TMEM18 TMEM234 TMEM254 TMEM263 TMEM39A TMEM44 TMEM50B TMEM51 TMEM62 TMEM63A TMEM8B TMPO TMPRSS3 TMX2 TNC TNFAIP2 TNFRSF10B TNFRSF12A TNFSF12 TNIP1 TNRC6A TNXB TOLLIP TOMM34 TOP3B TOP6BL TOR1AIP2 TP53I11 TPCN1 TPD52L2 TPM1 TPM3 TPM4 TPP2 TPRG1 TPT1 TRA2A TRAFD1 TRAK2 TRAPPC10 TRAPPC6B TRIM14 TRIM26 TRIM27 TRIM28 TRIM35 TRIM37 TRIP11 TRIP12 TRMO TRMT2B TRNAU1AP TSC1 TSC2 TSC22D1 TSC22D2 TSEN15 TSFM TSNARE1 TSPAN7 TSR1 TSTD1 TTC12 TTC36 TTC6 TTC8 TTI1 TTLL11 TUBA1C TUBB4B TUBB6 TUBGCP6 TUFT1 TUG1 TUSC3 TUT7 TXLNA TXNRD1 TYMS TYSND1 U2SURP UAP1 UBA1 UBA5 UBAP2 UBE2B UBE2D3 UBE2F UBE2G1 UBE2G2 UBE2I UBE2J2 UBE2K UBE2Q2 UBE2S UBE2V1 UBE4B UBN1 UBOX5 UBQLN1 UBQLN4 UBR1 UBR5 UBTF UFC1 UGP2 UHRF2 UIMC1 UQCRB URGCP UROS USO1 USP10 USP12 USP15 USP21 USP25 USP3 USP32 USP34 USP42 USP53 USP54 USPL1 UVRAG VAV3 VCAN VCF1 VDR VEGFA VEZT VIPAS39 VKORC1 VKORC1L1 VLDLR VMP1 VPS13B VPS26A VPS26C VPS37B VPS45 VTA1 VWDE WAC WARS1 WASF1 WBP1 WBP11 WDFY3 WDPCP WDR45 WDR73 WDR82 WDSUB1 WIPF1 WIPI1 WIZ WLS WNK1 WRNIP1 WSB1 WWP1 XBP1 XIAP XPA XPNPEP3 XPO6 YAF2 YAP1 YBX1 YBX3 YEATS2 YIPF1 YPEL5 YTHDF2 YTHDF3 YWHAB YWHAE YWHAQ YY1 YY1AP1 ZBTB17 ZBTB25 ZBTB38 ZBTB7B ZC2HC1A ZC3H11A ZC3H14 ZC4H2 ZCCHC10 ZCCHC8 ZDHHC16 ZDHHC20 ZDHHC5 ZDHHC7 ZDHHC9 ZEB1 ZFAND1 ZFAND5 ZFAT ZFR ZFTA ZFX ZHX3 ZKSCAN8 ZMAT1 ZMIZ1 ZMIZ2 ZMYM5 ZNF10 ZNF107 ZNF136 ZNF138 ZNF142 ZNF143 ZNF146 ZNF182 ZNF195 ZNF207 ZNF227 ZNF248 ZNF26 ZNF263 ZNF266 ZNF274 ZNF28 ZNF292 ZNF302 ZNF317 ZNF333 ZNF33B ZNF346 ZNF37A ZNF384 ZNF385D ZNF394 ZNF433 ZNF512 ZNF516 ZNF532 ZNF550 ZNF561 ZNF585B ZNF598 ZNF621 ZNF638 ZNF639 ZNF655 ZNF664 ZNF680 ZNF7 ZNF706 ZNF789 ZNF821 ZNF823 ZNF875 ZNG1A ZNG1E ZNRD2 ZNRF2 ZRANB1 ZSCAN21 ZSCAN9 ZZZ3
Column: srep01689-s2.xls-S34e_SE_MATS-GeneID; srep01689-s2.xls-S34e_SE_MATS-geneSymbol
Caption: Supplementary InformationSupplementary Files

Genes (585): ABCD4 ABHD11 ACAD11 ACHE ACIN1 ACOT8 ACSL4 ACTG2 ADAM15 ADCY6 ADGRD1 ADGRF1 ADHFE1 AFDN AFTPH AGPAT3 AGTRAP AKAP13 ALAD ALAS1 ALDH1L2 ALG9 ALKBH6 ALPK1 ALS2CL ANAPC5 ANKRD13D ANKRD17 ANKRD36 ANKRD42 AP5Z1 APBB1 APBB2 APOL3 APPL2 APRT APTX ARFGAP2 ARHGEF10 ARID1A ATF2 ATG16L2 ATP10A ATP13A1 ATP5MC2 B4GALT3 BACC1 BAZ2A BCLAF1 BCR BDP1 BID BMP1 BOC BPHL BRD1 BRD2 BRD9 BTN2A1 C14orf93 C16orf89 C1D C1RL C1S C1orf159 CAPN10 CAPRIN2 CARD8 CARD9 CARS1 CARS2 CASC3 CASP9 CAST CBX3 CBY1 CC2D1B CCDC138 CCDC24 CCDC74B CCDC88B CCDC90B CCHCR1 CCNL2 CCSAP CD200 CD34 CD37 CDC27 CDK13 CDK5RAP2 CENPA CENPV CEP120 CEP70 CEP78 CERS4 CFAP119 CFH CHCHD7 CHD4 CHFR CHORDC1 CIMAP1B CKMT1B CLDND1 CLINT1 CLK4 CMTM7 CNOT2 COASY COL5A1 COL6A2 COMMD3 COMT COPS2 COPS3 COPS8 CP CPNE1 CREM CRYZL1 CSF1 CSF3R CSNK1G3 CTDSP2 CTNNB1 CTSH CXorf38 CYB5R1 CYP2R1 CYP3A5 CYTH2 D2HGDH DAZAP2 DCBLD2 DCLK2 DDIT3 DDX24 DDX39B DENND2B DFFB DGCR2 DGKA DHRS2 DLD DMKN DMTF1 DNAJC10 DNAJC17 DPH5 DXO DYNC1I2 DYRK1A ECHDC2 ECI2 ECM2 EDF1 EEF1A1 EEF1D EFEMP1 EFNA1 EIF2AK2 EIF3B EIF3D EIF3E EIF4G1 ELF2 EMC9 ENAH EPN2 EPS8L2 ERRFI1 EXOC7 EXOSC10 F10 FAM111A FAM135A FAM13A FAM3A FANK1 FCF1 FCSK FKBP11 FLNA FLOT1 FMR1 FN1 FNBP1 FUBP1 FYRD1 G3BP1 G6PD GABPB1 GAK GAS6 GATD1 GCC2 GGCX GGT1 GIT2 GLS2 GMPPA GNLY GON4L GORASP1 GPATCH4 GPNMB GRAMD2B GSTM1 GSTM4 HCFC1 HDAC10 HDAC7 HDDC3 HDLBP HELB HLA-A HLA-DQB2 HMGN1 HNRNPA1 HNRNPC HOMER2 HOXB3 HPS4 HSD3B7 HYAL3 IDH3A IDH3B IGF1R IL16 IL17RE IMMT IMPDH1 INPP5B INTS11 INTU IRAK1 IRF7 IRX4 ISG20 ITGB1BP1 ITGB7 JMJD7-PLA2G4B KALRN KANSL3 KATNA1 KCTD10 KCTD15 KIF1B KIZ KLF4 KLHL21 KLK3 KMT2A KRT80 KRTCAP2 LAIR1 LAMB1 LCA5L LCN12 LETMD1 LGALS9 LILRB5 LONRF3 LRRC75B LTBP1 LTBR LUC7L M6PR MACF1 MACROH2A1 MANEAL MAP4K4 MBP MECR MET METTL15 MGRN1 MIB2 MIEF1 MIGA1 MIGA2 MKNK2 MKRN1 MMP17 MORF4L2 MOV10 MPP3 MPV17 MRPS2 MST1 MTFR1L MTMR1 MUTYH MXD1 MYB MYL6 MYO7A NAA40 NABP1 NACA NAGK NAP1L1 NAXD NCOR1 NDRG2 NECAB3 NFYC NICN1 NOC2L NOL8 NOP16 NPEPPS NPRL2 NR4A2 NSD2 NSFL1C NUP214 NUP35 OFD1 OGT OPTN OS9 OSGEP PABIR2 PALS1 PAM PARVG PCBP2 PCGF3 PCID2 PCM1 PCYT1A PDAP1 PDCD4 PDE1B PDHB PDLIM7 PDS5A PEG3 PFDN5 PFKL PFN2 PGAP2 PHF20L1 PHF21A PHTF1 PICALM PILRB PINK1 PITRM1 PIWIL4 PKD1 PKP4 PLA2G6 PLAGL1 PLEKHA6 PLEKHH2 PLXDC1 PNPLA6 PNPLA8 POLE POMZP3 PORCN POT1 PPP1R12A PPP1R9A PPP1R9B PPP6R3 PRP4K PRPF4 PRUNE1 PRXL2B PSD4 PSMD13 PSME2 PSMF1 PTGES2 PUM1 PXN QARS1 QKI RAB3IP RABGGTA RABL6 RACK1 RAD52 RANGRF RASA1 RASAL2 RASGRP1 RBM12 RBM23 RBM3 RBM33 RBM39 RBM5 RBM6 RECQL RELA REPS1 RHBDF1 RIPOR3 RMP64 RNASET2 RNF111 RNF216 RNF220 RNF32 RNH1 ROBO1 RPL13A RPL22L1 RPL27A RPL3 RPL32 RPLP0 RPS25 RPS27A RPS28 RPS6KB1 RPS6KB2 RPS9 RRP7A RSRC2 RSRP1 RUSC1 S100PBP SAAL1 SAMD4A SCART1 SCYL3 SDAD1 SDCBP SDF4 SEC16A SEC24B SEC24C SECISBP2 SELP SETD4 SETD6 SF1 SGSM3 SH3BP2 SH3TC1 SHISA5 SIGLEC10 SIPA1L1 SIRT3 SKIC8 SLC12A9 SLC25A29 SLC25A37 SLC25A43 SLC26A11 SLC2A11 SLC30A5 SLC35A2 SLC35B1 SLC35H1 SLC37A3 SLC43A3 SLC6A8 SLC75A1 SLTM SMIM19 SMPD4 SMTN SMYD5 SNRPB SNX5 SOAT1 SPAG8 SREK1 SRRM1 SRSF5 SRSF7 SSBP2 SSR2 ST3GAL5 ST6GALNAC4 STING1 STK32C STK40 SUN1 SUPT20H SUPT7L SYTL2 SYVN1 TAB3 TAF1D TASOR TBC1D10C TBC1D25 TBCEL TCAIM TCP1 TCTN1 TDRD3 TDRKH TELO2 TFDP1 THBS3 THOC2 TIAL1 TIMM17B TJAP1 TLE4 TM7SF3 TMBIM1 TMCC1 TMEM116 TMEM127 TMEM134 TMEM141 TMEM184A TMEM184B TMEM218 TMEM234 TMEM25 TMEM268 TMEM91 TMX2 TNFRSF25 TNK2 TNPO3 TOE1 TOM1 TONSL TPM1 TPM2 TPT1 TRAPPC13 TRIM26 TRIM27 TRIM33 TRIP12 TRIQK TRPT1 TTC23 TTC39A TTC39B TTC6 TTLL3 TUBGCP6 UBE2D3 UFSP2 UROD USP48 VASH2 VEZT VPS26C VPS28 VPS37A VPS51 VPS54 VTCN1 WDR11 WDR26 WDR45 WDR54 WDR77 WDR91 WSB1 WWC1 XPNPEP1 XPO5 XRCC3 YAF2 YJEFN3 YWHAZ ZC3H11A ZC3H14 ZMIZ2 ZNF177 ZNF337 ZNF462 ZNF561 ZNF655 ZNF692 ZNF839 ZSWIM8 ZUP1
Column: srep01689-s2.xls-S35a_A3SS_MATS-GeneID; srep01689-s2.xls-S35a_A3SS_MATS-geneSymbol
Caption: Supplementary InformationSupplementary Files

Genes (264): ABCD4 ACAD9 ACO2 ACTL6A ADARB1 ADD1 AFTPH AKR1B1 ANAPC5 APEX1 ARHGAP26 ARHGEF5 ARL6IP4 ASAP3 ATAT1 ATG16L1 ATP2C1 ATP6AP1 ATXN2L AUP1 AUTS2 BBX BCL11A BCL2L1 BCS1L BDH2 BOC BPTF BTAF1 BUD23 CABYR CALD1 CARD8 CASP8 CCDC14 CCNL1 CD46 CDKN1C CEP68 CFAP410 CHCHD7 CIBAR1 CIZ1 CLEC2D CLIP4 CLMN CMTR1 COX7C COXFA4L2 CPNE1 CPSF3 CRACR2A CSPP1 CTNND1 CTSL DAB2 DAG1 DAP3 DCAF13 DCUN1D4 DDX51 DGCR6 DGKZ DGLUCY DLG1 DMAC2L DMAP1 DNAJC11 DOCK8 DPY30 DYNC2I1 EIF3L EIF4G2 ELMOD3 EMC6 ENGASE ENTPD4 EWSR1 FAAP100 FBXO3 FBXO38 FBXW5 FGFR1 FKBP10 FNTA GAPDH GCNT2 GET1 GGA1 GUK1 HLA-DMA HM13 HMGA1 HMGN2 HNRNPH1 HNRNPH3 HPS5 HSD17B7 IFI44 IFT81 IKBKB IL1B ING5 IQCB1 IQCN IRF9 ITFG2 ITPRID2 IVD KLC1 KMT2C LARP7 LAS1L LETMD1 LIG1 LRRCC1 MAN2A2 MARS1 MATR3 MBD5 MFF MGLL MOCS2 MRPL55 MRPS11 MSH5 MTMR2 MTRF1 MYB NAA16 NCDN NDUFS8 NDUFV1 NEK11 NFATC4 NGLY1 NOL8 NOP56 NPEPPS NPRL3 NT5C3B NUB1 NUP98 OBSCN OCIAD1 OSBPL3 OSBPL9 P4HA2 PACRGL PANK2 PARP14 PAXBP1 PCBP4 PCID2 PDCD6 PFKM PGAP2 PHB1 PHLDB1 PHPT1 PIGA PIGT PILRB PLEKHA1 PNISR POLD3 POLR2G POMT1 PPIE PPP1R12A PPP2R2A PPP2R2D PRDM4 PRP4K PSMC6 PTBP3 PTMA PTPN4 PTPRE PTPRZ1 RAB15 RABGGTB RAD51C RALGDS RBM3 REPS1 RETSAT RNF123 RPL10A RPL13A RPL3 RPL7A RPP30 RPS3 RPS6KB2 RREB1 RTEL1 SERHL2 SH3YL1 SKA2 SKP1 SLC12A7 SLC25A37 SLC52A2 SLU7 SMARCA2 SMARCC2 SMC4 SNX25 SPINT1 STK38L SYVN1 TACC2 TAF1D TAFAZZIN TAMALIN TANGO2 TATDN1 TCF7 TEX9 TFRC THOC2 THOC5 TIA1 TLE2 TM2D3 TMEM128 TMEM177 TOP3B TPM1 TRAF2 TRAF4 TRAPPC11 TRO TSN TSPAN4 TTC8 TTLL3 U2AF1 UBA52 UBE2N UFM1 UGGT1 UMPS USP54 USP8 VDR VEGFA WDR73 WDR90 WDR91 WWC2 XPOT ZBED11 ZC3H11A ZC3HAV1 ZCCHC17 ZFPL1 ZMYM2 ZMYM5 ZNF561 ZNF652 ZNF740 ZXDC
Column: srep01689-s2.xls-S35b_A5SS_MATS-GeneID; srep01689-s2.xls-S35b_A5SS_MATS-geneSymbol
Caption: Supplementary InformationSupplementary Files

Paper: PMC3631769 (part 4 of 12)
